Paper: PMC5727601
Gene lists read by software from the paper's tables and supplementary files (Rummagene). Names were converted to human gene symbols, whatever the organism studied; row order is not kept.

Column: ol-14-06-7353.nxml--Gene_name
Caption: proteins can interact, was evaluated using DisProt and BioGRID tools, respectively. As presented in **Table II**  Molecular properties of the 20 HUB nodes specific for HepG2 that are common to the circadian networkAURKBBIRC5CDC20CENPACHEK1CKAP5CSNK2A1HLA-BINCENPKIF2CMAD2L1MCM3MCM4MCM6RFC4SFNSPC24SRCUBDZWINT
Genes (20): AURKB, BIRC5, CDC20, CENPA, CHEK1, CKAP5, CSNK2A1, HLA-B, INCENP, KIF2C, MAD2L1, MCM3, MCM4, MCM6, RFC4, SFN, SPC24, SRC, UBD, ZWINT
